Source: Rummagene, which extracts columns of genes from supplementary tables. Genes are given as human symbols even where the study used another organism, and not in the table's order.

Genes (265): AR, ASCL1, ASCL2, ATF2, ATF3, ATF4, ATF6, BARX2, BCL3, BCL6, BHLHE40, BMI1, BRCA1, BRD3, BRD4, BRD7, BTAF1, CASP8AP2, CBFB, CDK7, CDK8, CDK9, CDX2, CEBPA, CEBPB, CENPA, CHD1, CIITA, CLOCK, CNOT3, CREB1, CREBBP, CTCF, CTCFL, DDX5, E2F1, E2F2, E2F3, E2F4, E2F6, E2F7, EBF1, EED, EGR1, EGR2, ELF1, ELK3, ELL2, EP300, EPAS1, ERG, ESR1, ESRRA, ETS1, ETS2, ETV4, ETV7, EWSR1, EZH1, EZH2, FLI1, FOS, FOSL1, FOXA1, FOXA2, FOXF2, FOXG1, FOXJ1, FOXJ2, FOXJ3, FOXK1, FOXM1, FOXO1, FOXP3, GABPA, GATA1, GATA3, GATA4, GATA6, GLI2, GMEB2, GTF2B, GTF2I, GTF3A, GTF3C2, HAND1, HCFC1, HDAC2, HDAC6, HEY1, HIC1, HIF1A, HIVEP1, HIVEP2, HOXA11, HOXA9, HOXC10, HOXC11, HSF1, ICE1, ICE2, IKZF1, INSM1, IRF1, IRF3, IRF5, JMJD6, JUND, KAT2B, KAT5, KAT8, KDM1A, KDM5A, KDM5B, KLF1, KLF13, KLF4, KLF5, KLF6, KLF9, KMT2A, LHX2, LMO2, MAFA, MAZ, MBD2, MED1, MEIS1, MTA3, MXI1, MYB, MYC, MYH11, MZF1, NANOG, NCOR2, NF1, NFATC1, NFIC, NFYA, NFYB, NHLH1, NKX2-1, NOTCH1, NR0B1, NR2C2, NR3C1, NR3C2, NR5A2, NRF1, NRIP1, ORC1, OTX2, PATZ1, PAX5, PAX6, PBX1, PBX3, PCGF2, PDX1, PHF8, PLAG1, PML, POLR2A, POLR3A, POU2F1, POU5F1, PRAME, PRKDC, RAD21, RARA, RB1, RBCK1, RBL2, RCOR1, REL, RELA, RELB, REPIN1, REST, RFX1, RNF2, RREB1, RUNX1, RUNX1T1, RUNX2, RUNX3, RXRA, SETDB1, SIN3A, SIX5, SMAD1, SMAD4, SMARCA4, SMC1A, SMC3, SOX13, SOX17, SOX2, SOX4, SOX5, SOX9, SP1, SP2, SP3, SP4, SPI1, SRC, SREBF1, SRF, SRY, STAG1, STAT1, STAT2, STAT3, STAT5A, STAT5B, STAT6, SUMO2, SUPT20H, SUZ12, TAF1, TAF3, TAL1, TBL1X, TBL1XR1, TBP, TBX21, TBXT, TCF12, TCF4, TCF7L2, TEAD1, TEAD2, TEAD4, TFAP2C, TFAP2D, TFDP1, THAP1, THAP11, TP53, TP73, TRIM24, TRIM28, USF1, USF2, VDR, VEZF1, YY1, ZBTB17, ZBTB33, ZBTB7A, ZBTB7B, ZC3H8, ZFP42, ZFX, ZKSCAN1, ZNF143, ZNF219, ZNF263, ZNF350, ZNF384, ZNF423, ZNF711, ZNF92
Column: mmc1.xlsx-AnimalTFDB_tfbs_-1000_-700_pred-POLR3A

Paper: PMC13495084
